Source: Rummagene, which extracts columns of genes from supplementary tables. Genes are given as human symbols even where the study used another organism, and not in the table's order.

Genes (200): NAMPT, BANK1, WARS1, HLA-B, TNFAIP2, MX1, LGALS3BP, FPR1, FCGR1A, HLA-G, LY6E, B2M, IDO1, RNF213, IL10RA, HERC6, CXCL9, PNPT1, MTHFD2, IRF9, RSAD2, IRF1, ZNFX1, TRAFD1, PTGS2, SSPN, OAS2, LATS2, TAPBP, PARP14, KLRK1, LYSMD2, CXCL11, PLA2G4A, PSMB9, IFIH1, DDX60, ARID5B, NFKB1, PSMB10, CASP3, TNFAIP6, STAT1, VAMP5, SAMD9L, STAT2, PTPN6, HELZ2, IL2RB, IFNAR2, CD40, VCAM1, CASP7, LCP2, NUP93, XCL1, LAP3, ZBP1, ST3GAL5, MX2, RIGI, TMT1B, PLSCR1, IFI27, HIF1A, NLRC5, MVP, IL15RA, RIPK2, BPGM, CCL7, STAT4, BST2, HLA-DQA1, SLC25A28, IFITM2, CASP8, PIM1, MARCHF1, OGFR, GZMA, CFH, PSMA2, IRF5, RAPGEF6, RNF31, SOCS3, APOL6, PSME1, HLA-A, IL18BP, CXCL10, FAS, ST8SIA4, TDRD7, GPR18, PML, CD69, CIITA, MYD88, CCL5, GCH1, SAMHD1, ICAM1, SP110, CD74, CFB, P2RY14, BATF2, UBE2L6, HLA-DRB1, IFIT3, IRF7, IRF2, CD38, CASP4, PARP12, CD274, XAF1, NFKBIA, ITGB7, SECTM1, STAT3, RTP4, GBP4, IRF4, PSMB2, RIPK1, TRIM14, IFI35, CDKN1A, IL4R, AUTS2, CASP1, ISOC1, IRF8, HLA-DMA, PFKP, TRIM21, PSME2, IFI44, SPPL2A, IL6, PELI1, IFIT2, EPSTI1, ISG20, TXNIP, NCOA3, IFIT1, TRIM26, NMI, OAS3, IFITM3, SOD2, PSMA3, DHX58, IFI44L, C1S, UPP1, TRIM25, IL15, SLAMF7, FGL2, PDE4B, TNFAIP3, OASL, JAK2, RBCK1, CCL2, IL7, ARL4A, CMPK2, NOD1, ADAR, CMTR1, EIF2AK2, CD86, CMKLR1, PNP, C1R, SRI, GBP6, SERPING1, PTPN1, PTPN2, BTG1, TNFSF10, MT2A, SELP, ISG15, IFI30, PSMB8, SOCS1, USP18, VAMP8, CSF2RB, TOR1B, TAP1, EIF4E3
Column: media-2.xlsx-immune_signatures-Prognostic_Immune_gene_signatures_Genes_highlighted_in_red_overlap_with_the_AR_regulon_and_were_removed_from_the_correlation_analysis

Genes (17): TIGIT, CCL5, LAG3, NKG7, CD276, HLA-DRB1, CD27, PSMB10, IDO1, CXCR6, CD8A, CD274, HLA-DQA1, CMKLR1, STAT1, PDCD1LG2, CXCL9
Column: media-2.xlsx-immune_signatures-Unnamed_1

Genes (20): PDCD1, CXCL10, CTLA4, CXCL9, CD274, CD8A, CCL5, STAT1, GZMB, IRF1, FOXP3, IL12B, GNLY, PRF1, TBX21, IDO1, GZMA, IFNG, GZMH, CD8B
Column: media-2.xlsx-immune_signatures-Unnamed_2

Genes (10): LAT, FUS, SKAP1, CD1D, CCR6, RBP5, CETP, EIF1AY, PTGDS, CD79B
Column: media-2.xlsx-immune_signatures-Unnamed_3

Paper: PMC11118439
